Source: Rummagene, which extracts columns of genes from supplementary tables. Genes are given as human symbols even where the study used another organism, and not in the table's order.

Genes (1997): CTDSP2 PINK1 UBFD1 ADSS2 ARHGAP11B GABRP LIN9 PNPLA7 GSDMA DEFB132 SMS SCN9A MARK1 GAS6 EMP1 REM1 GPHRA HABP4 AIFM2 DERPC CKS2 CDC42SE1 VTI1B CIP2A PRR11 SLC35G2 SLC7A10 MARCHF1 TGFBR2 GJB2 LNX2 EZR FZD5 KNL1 CCN5 PAMR1 LRRN4CL ANGPTL4 TUBB3 PLN ZNF69 CENPL CYTL1 MRGPRF GLO1 TAF5L RGS2 DNAJC9 STAT5B FAM110D FCGRT POC1A TBCE FUBP1 STMN2 FIGNL1 AASS CEP104 TEK PPP1R14A DGAT2 MTARC1 RBMS3 DPY19L2 HSD17B11 SLC9A9 CDC42EP5 ARHGEF10 SPC25 PLS1 SACK1D CALCOCO1 PFKFB1 FGFRL1 KIF4A CLGN AKR1C2 CHL1 NLN PECR GIPC2 POGK MDM4 CRY2 PENK GIMAP5 SLC25A34 PLXNC1 CAPN3 KLHL30 MBTPS2 EDN1 ITSN1 SALL4 CDH5 MYCT1 PRORP INTS7 AKAP12 SLC16A6 MAPK3 GFRA2 ACVRL1 TUBG2 LIMS2 H2BC5 CRB3 CEP43 DLL1 SHTN1 RCAN1 ATOH8 E2F5 RGMA CHEK1 SMYD1 ELMOD3 CPXM2 TDRD6 KIF26B EHD2 COLEC12 IDH2 KIF20B SLC29A1 FERMT2 EMX2 GNAZ ANKRD29 SLC4A4 CLEC4G KRTAP21-1 MTHFD2 TDO2 ANGPT1 P4HA2 CBX7 SEPTIN4 MRPS34 EGLN3 EFEMP1 TAL1 WSCD1 CADM3 CD80 TNFRSF10D APOOL H2AZ1 C6 MCM4 EPAS1 CYCS CEP85 FBXL20 HBG1 SFXN4 NRIP2 NDC80 PER1 NRP1 ENTPD4 CAV1 RFTN2 THBS4 DPY19L4 MPL TRIM59 CSNK2A3 TTC38 COQ2 NCALD CRYZL1 BCDIN3D PLAGL1 HIC1 CTIF LIPH DMGDH CCBE1 FGF7 MINPP1 MECOM GNL3L TMPO GGPS1 NFATC4 WDR86 TMEFF2 SOCS3 CSN1S1 RCAN3 LGI4 TMCO4 MAPK13 CHRNA6 KNTC1 RNASE1 RNASEH2A EBNA1BP2 ALDH1L1 CPE TAMALIN ADH1A TMEM54 SLC39A11 TNIK PDE7B CD59 TMEM79 ARFGEF1 KCTD5 MMP28 GIMAP6 PLCXD3 SPRY2 FANCI HBG2 SEL1L2 BCL2L2 TCF7L1 CDC25A CIDEA VWF CLMP NAA15 SASH1 FMC1 PBK VOPP1 TXNDC17 VGLL3 CYP26B1 RASL12 ABTB1 MIGA1 CDC25C CKMT2 CENPU CELF2 ARID5A MRAS KIF14 GJC2 ASB1 RUSC1 JAM2 SKAP2 MYO5A ANGPTL7 FBXO5 TFRC HSPB2 CELF1 CSRNP1 MAOB EFNB1 TSPAN4 ACP5 MOGAT1 HSD17B13 CEP68 MMP1 GRK5 YPEL4 PPP1R14B CAPN5 EME1 PLIN1 CCDC85A CLEC14A ENPP2 BRMS1 ZBTB41 ZWILCH ABHD1 CD248 DTX3L BMP6 ANLN G0S2 HADH ZMPSTE24 RRAS CORO2A ARHGAP11A SLC6A6 AQP7 PSMD14 FMOD CSNK2A1 POSTN TMEM178A GMIP C1QTNF9 PHKA1 FSTL1 PAFAH1B1 CENPI TIE1 AMACR NUP58 MYO16 JUNB MFAP2 NDRG2 S100A1 LRP1 MGLL TLE3 IL34 UVRAG CDCA5 CA4 ARHGEF4 TWIST1 HNRNPL NEGR1 UFL1 NXNL1 CSTF2 KCNMB1 STAB1 AKAP13 RBP7 KIF17 PLPP1 ADGRL3 PIGZ H2AC17 APBB3 ME2 CTXN1 FGFR1OP2 C1QTNF6 DIO1 RFC3 MND1 TMOD3 ITGB3BP RPL13A TNFRSF18 FMO2 CCT5 SLC30A6 OAF PPP1CA NTAQ1 NRROS PKD1L2 PPFIA4 MEOX1 DONSON DENND4C CAVIN3 HEPACAM IGF1 PKMYT1 SMOC2 SNX1 LYVE1 STX3 N4BP2L1 LRFN5 FCF1 CCNA2 NR1H3 LRCH2 LIPE KPNA2 TMEM33 PKN3 IPO7 MAOA DEPDC1 ECT2 PSMB3 PSD2 TACC1 CCNB1 TMCO1 LRRC42 FOLR2 CDO1 COG2 EBP RFC2 LPL TMTC1 FBLN2 PLEKHH2 CFI CAPN1 STARD13 UHRF1 H2AC20 KMT2A PDK4 ANTXR2 PAPLN PDK2 MYL7 SEMA3E NSG1 MORC2 MED8 AMFR MCAM CDCA3 FREM1 TESMIN ESRP1 ZMYND8 GIMAP1 CCNE1 MFAP4 MAP7 PLA2G5 TGS1 RUMY4 OSBP2 NRXN2 AVL9 ADD1 PDGFRL ZNF239 KLF15 RECK HASPIN SLC66A2 PDE12 SERPINF2 PLA2R1 ATP6V1C1 LCAT TEKT3 HELLS CAPRIN2 GABBR1 DDX6 MMD MCM2 LRP1B PTTG1 ETV2 CORO2B CAVIN1 PDE1B KIF15 FAM3D MRS2 ZFP91 DMTN UFSP1 CLEC3B RNF125 ARFGEF2 GGT7 MYB SLC52A2 KCNB1 UBE2T GIGYF1 BRCC3 FARSA GRB2 SLX1A FLVCR1 HBZ GBA1 TSPAN5 CCDC69 RHOB VAMP3 TTC39C SGCE ABCB8 SCHIP1 GYG2 NANS ID1 CHPF2 PEX26 SCARA5 SPDL1 FOXN3 MME RPS6KA6 NCOA2 KIF18A TPX2 ATF5 ACCS E2F8 ADRB2 TMEM68 CDC20 E2F7 RRM2 CACHD1 ZNF672 SHANK3 IGSF10 ALG1 APOB PLEKHM1 CDCP1 ERO1A XPNPEP2 ZBTB20 NDUFS2 PFKFB3 PRIM2 PKD2 KCNAB1 KIF3A RAI2 RDH5 ALYREF ATAD2 LMOD1 SAA4 SVEP1 PTPRO SLC25A15 DEPDC1B SNRNP200 MICU3 ECHDC1 POLR1G PTGER2 LAMA4 MED18 COQ8A KRTAP10-2 SHROOM2 LILRB5 HNRNPA3 RBM17 E2F3 TK1 TFB2M STXBP1 EBF3 BUB1 ABHD12 TPPP3 EPN3 RARRES2 CYB5R3 PLPP7 LIFR CETP FRZB LAMA2 RETSAT NCAPG ETS2 SCN11A AOX1 ZDHHC13 PSMA6 NTF4 FOXC1 CARMIL1 STT3A SULT1C4 TCEAL7 ZBED3 NOMO1 PLEKHF2 SMARCA5 NTRK2 IER2 DHX8 ENPP1 ADM2 ZC3H12B WDHD1 POU6F1 RNF187 N4BP2L2 IL1RAPL1 SLC61A1 TBC1D2 MYH11 HS3ST3A1 GABRE GOLPH3 COL1A1 SLC67A1 PCNA PRR4 GNPDA1 ABCA6 MRPS17 RACGAP1 DPP3 ADGRF5 PDLIM3 MED27 HOXD9 HOXC11 INSL5 PSD4 VIT CCL21 FLNC RBL1 LMO3 DENND2A CTPS1 LRRC3B GADD45B ABCC9 NOL11 HLF MELK PTH1R SHE SCN2B CFC1B RNF157 MAL2 TIGD5 PIK3R2 SUN1 UCHL5 UBE2H MGAT3 ITPKB CCNF BARD1 SCRN2 PSPH SOX17 PCDH12 HOXD3 PCSK5 FBXL6 COL24A1 H2BC9 GNG11 OSR1 SPAG5 CPLX1 SEC22B RGL1 CDC45 LRRC15 USP38 SCN4B SEMA3G RPS6KB2 PPIL1 CYP2U1 ARID5B LPAR5 PGAM4 SULT1A4 NIPSNAP3B MIIP MAMLD1 FIBP LHFPL6 MRPL55 HYAL1 TMBIM1 CMA1 HOXA2 LTC4S PHKG1 UBE4B CHTF18 SLC12A4 RAD51AP1 CA3 PLEK2 DNASE2 BMP2K KCNE1 EPHA2 LRRC2 SNRPB FAM168B DNAJB4 LTBP4 NUBP2 BGN ITM2A ABCG2 AFG1L ANXA1 MLXIPL ACO1 EPRS1 HRC TRPM6 PLIN4 RBP4 LDB2 NR4A1 CCL16 LIF SPRY1 FH KIT APOD PALM FBLN7 MTX1 ST6GALNAC3 RSPRY1 FHL1 BRAF ACAD11 TOR2A ZNF219 EIF2AK1 UFD1 EID2B ALPP AOC3 PZP GPBAR1 YIF1A TRIM24 ABCA10 SEC22A DNAJC18 RAB3C TPRG1L YBX3 CYP46A1 SLC7A6OS DEFB124 CENPP LRRN3 ABLIM3 DHDDS C2CD2 KLF4 STT3B MTARC2 NNMT MPDU1 ARAP3 SLC35B1 FADS3 CSPG5 GPR137B KIF20A USHBP1 SSR1 FILIP1L NPR2 BAZ1A ENTPD7 SLC35A3 LYPD1 DNAJC3 TMEM88 INPP1 TMEM87B CD2AP PTGER4 MXRA7 MUSTN1 RBM6 TARBP2 BCLAF1 ARHGAP5 RHOXF1 PTGDR2 WASF2 ROBO4 FEZ1 CHAF1A TBX2 GPRIN1 DMRT3 CLDN5 SFXN1 RELN H2AX CDK2 AURKB EPB41L2 PLAC9 PTGDS GIMAP8 MOB3B MT1X OIP5 DDX24 MYH3 CKAP5 FBXL7 H4C14 TMEM18 TEF THSD7B NAALAD2 COL1A2 SLC12A8 CTHRC1 OPRPN FLI1 PYCR1 CERS6 NDN ZNF771 TMOD1 CES1 SDS CHRDL1 CDCA4 KLRF1 TNS2 PPARG GFPT1 IGSF9 ACSS2 FHL5 ADH1C WNT11 ZNF106 PRC1 PM20D1 EBF1 PTGES2 EEPD1 GPAM MRPL9 ZNF14 SULF1 PLEKHB2 PEAR1 DTX1 H3C10 RASA3 NFIB SLC9A3 PPARGC1A FICD ASPSCR1 FGF2 SOX7 AIF1L BDH2 PARM1 PLA2G4B TTK CDKN3 YME1L1 GHR CRTAC1 TNFSF4 CLDN15 NECAB1 CLDN19 NAALADL1 FANCB LEPR CLIC2 CXCL2 FAM13A EIF4E3 LARP6 RIF1 ZFP36 POLN XPOT ABHD17C SLC16A3 NRBP2 PPP1R1A KIF5A ATP8B4 CD93 C1QTNF7 STX12 TBC1D23 PCK1 CENPN GLYAT FZD4 FXYD1 TBC1D2B TESC ZNF543 MICB CCDC107 CLCA4 PCCA SEC61A2 MTFR2 HSD17B10 NR2C2 PCDH18 PEX13 TDRD10 ZNF687 CLIP4 MKI67 KL FBXO31 CCNL1 GSN CLEC5A HOMER3 ABI3BP PSRC1 ARHGEF15 ACBD4 CDS1 ZNF213 FRAT2 ZCCHC24 FGFBP2 BPNT1 CEBPA EMCN IL17B SLC25A40 EFR3B LRRC20 HEG1 SLC68A1 SGCG OTULIN DCHS1 LRRC34 REEP4 TP53AIP1 HSPA12B GJA4 STAM PLCL2 EML3 IGF2BP2 SPP1 SEC23IP SOBP ECHDC3 OXGR1 PECAM1 ACADL ZDHHC20 FOS MAPKAP1 COL14A1 MMP10 MCM7 TRIP10 CIDEC BLCAP TMEM9 TMEM45A CLU EPHB1 PGA5 SYNM H2AC18 MMRN1 SRP9 BIN1 CCDC137 MRPL17 KCTD14 DNAL1 RHOJ DARS2 SLC16A7 NOLC1 SHB SLC41A2 H1-3 HBEGF CCDC134 GPHRB CRYAB B4GALT3 ACVR1C MYOC FOSB CTF1 ENG MINAR1 COPE KDELR2 CARD10 DLC1 FAM91A1 DOP1B PGAM5 PI16 RFC4 KLHL21 MTG1 ZNF217 ARRB1 IGFBP6 PCDH9 APOLD1 VEGFD KDM5C COL5A1 NDUFAF7 MYOM1 GAS2L3 NQO2 SRXN1 GATC PANX1 UCK2 TLN2 BMX MYOM2 GK GUF1 TXNL4A AFMID KANK2 NTRK1 HMBS CHST7 WNT2 AMY2B DNAH1 KIF2C SOX10 MAD2L1 SPIN4 ADAMTS5 NR3C2 ICAM2 RBM8A CBX6 GMCL1 WNT3 FOXO1 OLR1 SLC25A39 UST ITIH5 LMBRD2 TMEM37 NR2C2AP HMGB3 FUT6 COL3A1 CLDND2 H2BC11 C7 CEMIP TIPRL CCR10 HSPA4 GDF10 TOR1AIP2 EXO5 RIMKLB ORC6 BPNT2 CXCL12 EIF1B TNNC2 MTFP1 ALDH2 LHCGR TNNT3 CDK5R1 PDZD2 MAP3K12 LMNB2 H4C12 DPCD HOXA5 SAMD5 HPSE LMBR1 ACBD3 SRPK1 MMP13 MRPL12 GORAB P4HA1 BAGE5 CAVIN2 ADGRL2 CSRP1 KCNK12 SGO2 ADAMTSL3 FAM117A SEC23B AURKA TF ALDH1A2 ARL4A LGALS3 PMM2 SNX21 CEBPD RYR3 STXBP2 NAXE ZFP69B DUSP19 ASPM DIAPH3 CBLN1 BOC MAN2A2 ZNF423 MPPED2 SLC27A3 PBX1 VAMP5 PPP1R16B GYPC ABLIM2 SGO1 RXRA HARBI1 ITGB1BP1 CYB561D2 TRAIP FAM107A MPHOSPH9 ANO6 POLR3K SSPN ADAMTS1 TTLL3 ARHGAP20 NCAPG2 ACSL1 DCTPP1 RECQL4 CILP2 NISCH CFH FN1 EPYC APCDD1 MMP23B CCNB2 CFD MAMDC2 DPM2 F13A1 DCBLD1 EXD3 ZNF124 SBNO1 NMRAL1 TNMD GPD1 ST3GAL3 MGAT4A GSR PRKDC PDZRN3 BRI3BP SFRP1 SQLE RRM1 CRHBP RAP1GDS1 LYPLA1 SLC29A4 PAFAH1B3 HTATIP2 RFX2 EPB42 ISM1 MOCS1 ZBTB10 KLF11 IL6 ARHGAP42 TNN PROS1 GNAI1 RERE CENPF PTPRM PXN UBE2C CCT6A KIF25 STON1 SNCAIP CELSR3 RCAN2 MPRIP KIF1C SULT2B1 RCC1 PLAUR FBXO28 PKIB KIF24 MTUS1 ZNF281 COPB2 NHLRC2 RASGRP2 VEGFC ADH4 PID1 SRL DAPK2 VAMP8 MMRN2 LEP TM9SF1 TXNIP SGPL1 GPSM2 SPATA17 KLHL3 KLF6 STIL PRCC PPEF1 CCL15 WNT7B NEK2 PPP1R12C MSRB3 RAMP3 LCN6 SLC38A1 PKM ROBO3 TARDBP FBXO41 AADAC CD302 SMYD3 RBPMS2 CD36 LPAR6 F10 JAM3 AMT MECP2 NMB MYADM TLE2 COX4I2 CEACAM6 CEP350 ELANE KLF2 STAT5A GPRASP1 COL5A2 GABARAPL1 TLCD1 SCN4A GPX3 PLK4 ESCO1 FABP4 TIPE1 SV2B BOLA2 RNF115 NEXN SLC1A7 TPO ANKDD1A GPM6B ADH1B UHMK1 SPPL2A ENOPH1 CENPE TAGLN2 TSPAN2 PRDM8 RRP15 STOX2 EXO1 TYMS ANO3 PCOLCE2 EHHADH FAM89A GNG7 DMRT2 ACADS FXYD6 MYLIP IL17D COLEC11 NPTX2 MSI2 PDE2A P3H4 GRM8 KIZ EPB41L5 STAT6 KLHDC8B RNF212 ASF1B TADA1 TOPBP1 TIMELESS COPG1 FRMD3 HMGCS1 SGCB KCNJ16 SMPD2 TPM2 PRDX4 GOLM1 ABCB1 DHRS3 KIF23 ZEB2 CRYBG3 NIT2 ATIC MT1E MIF RCBTB2 CD34 POLB FBXO17 PDIA4 PDE1A HSPB7 NPY5R NUSAP1 BTNL9 ZNF322 SNRK MGARP FHIP2B HDGF PLK3 CCN4 MRAP GPER1 DSP PYCARD LEF1 ESAM VIM MAPKAPK3 CENPA PPAT USF1 PLK1 CEP112 CRCP PRMT3 CDCA8 KIFC1 INMT WNK1 MSH6 PLEKHA4 CDC42EP2 MR1 DCUN1D3 COL11A1 GALNT15 RALGAPB SLC19A1 ARAP2 GGCT PAPOLG GREM2 SIK1 ALG10B XYLB PFKFB4 MAB21L1 GFOD1 TUBB6 CCN1 RSRC1 POLR3GL TIMP4 GDPD5 DOCK6 KPNA1 AVP BCL6B CNTNAP3 PGGT1B DNASE1L2 TIMM17A ACTL6A CANT1 SLFN13 RASIP1 SPCS3 TMEM100 MRPL14 RAPGEF3 CENPK ZNF394 STX6 PDCL3 TMT1A MMP11 EGFLAM ESCO2 FHDC1 PGM5 SAA1 PDE3B SIK2 SPARCL1 GNG2 LPP LMOD3 A2M PRICKLE2 SLC38A6 ZBTB8A PLCD3 ARHGAP31 SELENOI HACD3 ID4 NUDT16L1 PLCG1 CDT1 ACTG2 TAC1 G3BP1 HPRT1 MATN2 GRN FLRT2 PELI1 ZNF148 BCHE GSTM5 SLC19A3 VIP ANGPTL5 POLQ PGAP1 CDKN1C MRPS23 DNAJC27 SRPX ATP13A1 NTN5 BUB1B ABCA9 SAA2 CPSF6 NIPSNAP1 SNCA SMPDL3B TPI1 MCM10 PIMREG LAMB2 LAMA3 HOXD8 TINAGL1 ROPN1B TMED9 OLFML1 COL10A1 PODN H2AC21 PLPP4 SOD3 SIX4 SMC2 PLIN5 RBM12B COLGALT1 NLGN1 CTSF ABHD6 HMMR PPP2R1B COPA PSMD5 BHLHE22 GARRE1 TMEM138 LSM14B PLPPR4 HSPA14 EPDR1 CTSG EPHX1 CKAP2L FNDC1 CCDC8 PLEKHG6 EEF2KMT ASAP3 DRC10 TMEM47 CCDC51 CDKN2C PTPRB KRTAP21-2 PHETA2 ATF3 ADAMTS9 NECTIN3 EDN3 SERPINF1 KLB SPINT2 KBTBD11 PGM3 SERPING1 TSHZ2 METTL13 DNAH14 RDM1 HDC ANKRD53 TCF15 DACT2 RMI1 PDGFD STS RUNDC3B KIF7 ELMOD2 ARL16 HOXA9 CIRBP MSX1 PRELP DNASE1L3 CD300LG SLC33A2 MAP3K6 SLC35F2 AGPAT2 CYGB PDGFRA SLC25A18 MASTL BMP2 ESM1 CYYR1 KHSRP ACKR1 LRRC8E ZNF541 CNNM4 CAT NES ACAA2 ZNF480 CDK5R2 ACKR3 NLK PDLIM4 ATP8B1 H3-3B CD209 CPS1 GRHL2 SYT15 SLC22A3 POMC ARGLU1 PDRG1 RSBN1L ZNF668 MFNG GPC3 STX11 MRPL13 ARHGAP19 LGALS12 STAU2 IQCN BIN3 PLAC1 ZNF525 ZNF276 MTFR1 TMCC3 KCNJ13 GRSF1 EVPL GLA MEOX2 CPA1 MSR1 ORC1 STBD1 DUSP1 NGF WT1 PHYKPL FEN1 PARD6B NMT2 IGF2 SLC25A27 EEIG1 RBPMS IL11RA SACK1H PPP1R15A DPAGT1 AFAP1L1 HBA2 F12 LEO1 EGFL7 PTGIS HOXA4 CHST3 SOX18 IFI6 SPTBN1 PDZD4 EGR2 MAPK6 KANK3 UNC5B DMXL2 FOXM1 RNFT2 SUV39H1 OAS2 ESYT1 AK5 SH3D19 RTN4 ATP5MC1 HBB GSK3B FAM149A ST6GALNAC6 HMGN1 PCNX3 ADORA3 GM2A GOT2 PUS7L ZBTB16 CNN1 RSU1 ISCU LYSMD1 ADHFE1 ATL3 PLD5 PRUNE2 SELP CENPM NUDT19 ARPC1B EGR1 ANKRD35 TROAP CDCA2 RASD1 CDK5 IL4I1 FAM110A GSPT1 GGT5 S100A4 HSD17B6 PCLAF NFE2L3 PHLDB1 HSF2BP IDE FLAD1 OXTR NMUR1 PGK1 APH1A TLE4 FANCD2 ESPL1 IFT56 SLC44A1 NUP210 DAAM2 P2RX4 DTL NRN1 AQP1 ANGPTL1 PLPP3 PLTP KLHL13 PER3 B4GALT4 ACSM5 GPR146 DCLRE1A MMP3 ZNF93 HJURP ZNF366 PLSCR4 MT1M COLGALT2 RNF186 CYP4F12 SIDT2 TMED3 PARP1 TAF13 AKR1C3 CC2D2A KIAA0408 THBD KCNIP2 CENPO PTPRJ SNAP47 CFLAR TBKBP1 GINS4 CPQ BCL2L12 TRARG1 RUSC2 B3GALNT2 GPD2 ATP1A2 SKA1 ARF4 UGP2 NGFR PHEX YPEL3 OTUD3 CDC14B AADACL4 LETMD1 SHROOM4 CBX5 TRIB3 SRPRB NUFIP2 SQOR ITPKA MYLK RNF213 AHNAK TNS1 ZNF816 ANGPTL2 ZNF662 CCNE2 ITGA9 HRCT1 APAF1 TRIP13 CNTFR KLHL29 TBX18 MIX23 GSTM2 NNAT YWHAZ IRS2 POLE2 EFNB2 NOTCH4 ADAMTSL4 PKIG EDNRB THRSP RAD21 ABCA5 OGN RAMP2 JUN ADCY6 HNRNPF COG5 MBOAT7 SAMD1 ALDOA CAV2 PRRT1 PJVK THSD1 LRRC8B NDC1 FKBP4 SSX2IP ADRA2A BLM BCAS4 RASSF9 SLIT3 RIPK2 STARD8 SGCA CAPN11 WASF3 PAQR4 BIRC5 CLXN SMC4 DLGAP5 CEP55 SYN2 SLCO2A1 MAN2C1 ECHDC2 CST1 SCYL2 CLEC1A GPIHBP1 AMMECR1 SORBS1 KCNA5 NME1 STRBP ASPA EZH2 RPN2 TFPI VPS36 SYNPO2 KDM5B TSPAN8 FNDC4 POLA2 MCM6 SSBP2 DDB2 RANGAP1 HYLS1 CCL2 PPM1F LMNB1 CDH23 SLC17A7 EHBP1 APEX2 FAM162B ARHGAP24 DNA2 RPUSD1 DPYSL2 PDIK1L DPT ACACB FBLN5 TRIM65 ITGA7 DOCK5 ADH5 C1QTNF1 HAGHL EMC9 SOX8 NCEH1 NTRK3 MYL9 JAG2 HSDL2 DOCK11 CSPG4 CLYBL SUSD4 INCENP MIA GIMAP7 CLDN11 TIAM1 CYP11A1 EBF2 CYTH3 ERAP2 SNCG TOP2A ABCA8 SPC24 BATF HOXA6 NAP1L5 SH3BGRL2 ECM2 SH2D3C CORIN NR5A2 CCND2 SOCS2 ADGRA2 LENG8 CREB5 FIS1 PNPLA2 PLA2G12A ACLY C2CD4B SDSL TBX15 ADAMTS8 LOXL4 MAP1LC3C SASS6 ROPN1 AP1S1 TGFB1I1 E2F2 RNF150 TMTC3 ERCC6L MXRA5 GCOM1 CALB2 KIF11 MRPL42 YIPF2 CCDC3 MICAL2 DNAJB9 NPFF BLZF1 ESD MTPAP SLC6A12 SLC27A1 ID3 H3C4 LMO2 CASQ2 RSPO3 ASPHD2 TAGLN ZHX3 FAM184A ALDH1A1 MPDZ OLFML2A ANK2 PRLR TCF7L2 MXD3 AGA TMEM236 PGP NAV3 NEIL3 ARID4B CUBN ZWINT ATF6 CSE1L COX7A1 CKAP2 ADCY4 TSPAN7 CAMK1 IL33 ECE2 GALNT16 DTX2 ADIPOQ NPHP3 AMOTL2 RRAD PYGM NUF2 ADAMTS18 PELI2 KLF9 MAP7D3 RGS5 ORC5 FAM13C GTSE1 TGFBR3 HEATR6 HSPB6 FAM111B ALDH18A1 ADCK2 BHMT2
Column: 41598_2019_46261_MOESM2_ESM.xlsx-Supplementary_Table_S10-Genes
Caption: gene expression profiling and for validation by quantitative reverse transcription PCR (qPCR) (Supplementary Tables **S1**)  Final revised supplementary tables sheet

Genes (2267): P3H4 GREM2 GPAM ADCY3 GPD2 CSRNP1 EDN3 AHNAK H2AZ1 PYGM TOR1AIP2 MINPP1 OAF TMEM9 ACKR3 YIPF2 HAS3 CCN4 COL1A2 GIMAP6 ADAMTS5 JAM2 LRP1B PDCL3 MARCHF1 CHRDL1 RCE1 COL17A1 RCAN3 ZNF627 ARHGEF4 ELOA CFC1B ENG SLC25A27 PLAC9 PLEKHG4 SLC22A3 FAM43A COG5 LAMC1 PLAC1 LPAR4 PLCD3 MTUS1 SEH1L SGO2 STARD13 MKI67 CENPK BYSL KIF2C OLFML2A KLF2 ECM2 FRMD4A RPUSD3 SGCE MST1 C6 YAP1 FAM13C FBXL6 AURKB LPAR6 MMP28 SLC17A7 MTA3 TRAK2 KRTAP10-2 SOD3 H2AC20 TINAGL1 SDS NANS GNG11 RSRC1 GJB2 EEPD1 COL10A1 COQ8A ANGPTL5 ARPC5L SVEP1 POLQ RHOQ WASF2 SEMA5A LGALS3 ANLN TELO2 MAPRE3 SEL1L2 SULT1C4 CCNE1 PPP1R16B PIGC GBE1 ATP8B4 MED19 MMRN2 EIF5 ANKRD16 CCDC124 ADH1B RXRA KIAA0408 ETFDH GIMAP1 OPTN HYLS1 NAA10 RILPL2 USF1 GPRASP1 PTPRO TBCE MECP2 CYTH3 HBM HBA2 SMPDL3B MIGA1 RIMS3 KDELR3 CRTAC1 TNNC2 INTS7 PTPRB CTIF RGS2 HSD17B10 CEP43 PDLIM4 FZD4 CDC25C AGPAT2 C2CD2 AQP7 ADCY4 PMM2 NAALADL1 ROR2 DIAPH3 CLDN5 HOXA5 FANCD2 GLDN GJA4 LRRC8D ALYREF PDIK1L MCAM IFT56 NR5A2 ZNF83 PHETA2 DCHS1 SPARCL1 SPATA17 CCDC69 EXOSC5 DONSON TIMM17B NEGR1 ZNF394 VWF CPLX1 KIT MTARC1 ATL3 PROX1 RDM1 SPINT2 HABP4 ADGRL2 LRRC15 SGCB GNG7 FRMD3 NXF1 BATF MAL2 CD209 CNOT1 ADAMTS9 NIPSNAP1 GMIP STAB1 PDLIM3 MGAT3 LENG8 CCDC146 CCNL1 CHPF2 TK2 EZR PCNX3 LYPLA2 PPEF1 VMP1 TMEM191B TUFT1 TSPAN7 PER1 CTSG CEP89 MARK1 RAPGEF3 MORC2 CNTNAP3 COQ2 CD93 CCT3 MMP27 WDR86 HYAL1 HRC PINK1 EMP1 USHBP1 PTK7 SRXN1 NFYB TLE2 DNAJC9 CEP55 PDZD4 CXCL10 RFTN2 GRHL2 ADAMTS8 COPG1 UCHL5 FSTL1 G0S2 THBD ABCA5 TMEM54 SGPL1 DPT TRIP13 GSTM2 CC2D2A FHL5 SCN9A MOCS1 ITGB1BP1 KLB DNASE2 SUSD4 BDH2 ALDH1A3 GPER1 TOMM34 ZBTB20 PDZD2 HLF MAPK13 ICAM2 CDC42SE1 CPE APOLD1 PACSIN1 DPY19L2 DAAM2 PPP1R14A TNFRSF18 BRI3BP NUAK1 SKIL NR1H3 ATF3 ZNF346 CELF2 MYO16 CDC20 ZDHHC13 SPTBN1 ERCC6L RRM2 CAV1 TUBB6 BRAF BIN3 CLDN11 GABARAPL1 MCM7 FAM117A PALM AMMECR1 VIPR1 ELK4 FREM1 TRIM24 EPS8 NOLC1 COL24A1 MSRB3 GLYAT TTLL12 NAP1L5 SULT1A4 PCDH9 NDUFS2 SMS BCHE H1-3 LDHD PLEKHF2 RBP7 USP38 CTF1 KIF1C SEC23B HSPA12B PPP1R15A GPR63 MRPS17 DBNDD1 UGP2 DAPK2 PRPH MYOC ABI3BP CRHBP CYP26B1 FCER1A CDCA3 SCN4A ANXA1 NUBP2 PKM PPP1R12C CCL21 STAT5A SHANK3 LIPE GK IFT70A TOMM40 INTS8 ERAP2 FAM89A CLEC4G PLIN4 RHBDD3 TACC1 DIP2C SH3BGRL2 MMD HMBS A2M CFLAR EPB41L2 UBALD2 LETM1 MYH3 MTMR9 EBF1 SLC25A22 BIVM CAPN11 SMOC2 H4C14 ARHGAP31 MRPL15 SLC25A19 CEACAM6 WNT11 HPSE SKA1 LIMS2 JAG2 CREB5 TMEM132A CD302 RRAD ABCC9 NCAPG PLEK2 KIF24 LMNB1 DHX8 TPRG1L LSM4 TMEM177 PLAAT5 RNF115 DPYS ABCB1 DENND5A ZNF436 DYNC2H1 SIAE HDC LPP ENPP6 LMOD1 CENPM POGK ATIC SYNPO2 NUDT16 DNASE1 FUT6 VIP FBLN5 ZNF559 APCDD1 RHOXF1 MAPKAPK3 PDZRN3 HSDL2 PLTP ESYT1 KIF23 CAPN5 PSMD14 DNA2 NDC80 GRN PPAT DEFB124 TRIM59 TESMIN FABP4 RECK RUNDC3B AADACL4 PKD2 LNX2 IPPK PSMD9 CENPU MSX1 LARP6 PLA2G4B MYLIP CDC25A CES1 RELN KIF26B APBB1IP GOLM1 DAB2 GFOD1 HOMER3 CDC45 STXBP1 SPC25 TMEM140 COLGALT2 KLHL21 E2F7 GREM1 LTBP4 XPO5 BAIAP2L1 DNAH14 NDRG2 HOXC11 PRKCA PRLR DPCD KL TMEM143 EIF1B TRPC6 CAPN3 BPNT1 EPHA2 NEIL3 CIRBP OAS2 CKAP2L TOR2A FLAD1 TARDBP AP2A2 LRRC20 CSRP1 CENPN MFAP4 ADGRA2 SLC50A1 TNFSF4 CSNK2A3 TARS1 USP47 PPID MBD4 CAV2 EXO5 PAK4 PTGER4 TESC EXOSC3 CERS2 GPC3 TPPP PECR CLU MTX1 CDC42EP5 MTFR2 KCNE1 ACSS2 CAT CENPI PARP1 CCNB1 ZFHX4 SLC35A3 RANGAP1 GFUS PAFAH1B1 TNFRSF10D DMTN EXOSC4 CORO2B OTULIN MANF ZNF25 CAPG MAP7 EID2B KLF6 NTF4 SFXN1 RAD51AP1 FAM110D PRUNE2 CCNP CCDC8 ALG10B KDM5B TAL1 KDELR2 LEF1 SUV39H1 SPRY2 ZDHHC12 PLPP3 UFD1 TAMALIN PHKG1 MLXIPL STX12 HMGCR CCT5 ZNF239 IGF1 PLA2G12A LSM14B KLHL30 FAM110A NPHP3 CRYBG3 FLRT2 VEGFD UTP18 FGFRL1 MRGPRF TIGD5 LYPLA1 N4BP2L2 SEMA6C GPD1 ADH5 PLCL2 KIF25 BRIX1 GPBAR1 CCL23 TSHZ1 ATP1A2 CARD10 ABCB8 ADIPOQ M6PR ELMOD2 TBL2 SERPINF1 ASCL2 BLOC1S6 IL17B PLIN1 FAM107A GAS6 CBLN1 GHR SASH1 EBF2 NUSAP1 MINAR1 FOSB PPP2R1B PDE1C FBLN7 IER5L HSF2BP MAOB ACSM5 ZBTB9 BHLHE22 PZP RNF187 BMP2 GRM8 E2F5 PNPLA2 TYMS SPRY1 IL6 KLF4 FOXN3 DTL DNAH1 ZNF281 RMI1 ZNF549 KLHL3 LRRC3B SLC38A6 EPN3 LPIN1 CH25H TROAP GOLGA8B TSPAN8 SGO1 LMNB2 UHMK1 PLPP7 SLC38A5 IQCN SMC4 TMCO1 PRKDC HEATR6 PGAP1 SCN4B TAF5L TEAD4 G3BP1 MAP3K6 AIF1L SPCS3 AMT PPARG CENPF ECHDC2 PRRT1 B4GALT3 MAN2C1 SOX17 DPM2 TMOD1 PHLDA2 GGT7 CASQ2 HBZ SSX2IP GSDMA CTDSP2 MED8 NRIP2 SSRP1 OCIAD2 NISCH RFC4 CYP2U1 IL11RA OSR2 ATF6 TMEM68 RECQL4 MXRA5 SPATA22 TCEAL2 KPNA1 GUF1 GPRASP2 CCDC51 P4HA1 ID4 STT3A MCM10 CANT1 ARMCX4 SH2B3 KIF17 SSBP2 KIF21A AK5 NES SMPD2 ANKDD1A ACOT11 PHYKPL H2AC21 MCM2 ESRP1 SLC7A10 HNRNPU FBXW9 RETSAT EMC9 DTX3L TMEM141 ARRDC4 DOCK5 DENND4C MFSD6L PLEKHA4 TRIM68 FCGRT SERPINF2 F12 CDS1 CASK PLPP4 NFE2L3 RBPMS2 GBA1 PPP1R14B ANGPTL2 ZWILCH RAD21 ARF1 PTPRJ MRPL14 EEF2KMT CCN5 ENOPH1 DCP1A PSMA5 MIA CLDN7 ATP13A1 CYYR1 PLK4 IDE FEZ2 BIK SLC4A4 NLN NPFF THSD7B ST6GALNAC1 KLHL29 BCL6B MYOM3 ATOH8 ANGPTL1 BCDIN3D TXNIP AKR1C3 STMN2 YDJC BOC PYCR1 FRAT2 ZNF668 FMOD ZNF695 ZNF816 DPYSL2 SIRPA SLC39A11 KLHDC8B CRB3 KNL1 PARP9 POLE2 ST14 VPS36 TPI1 LIN9 ENPP1 RASSF9 AP4M1 SH2D3C LYPLAL1 TOP2A CNN1 ROPN1B DNAJC3 SLIT2 ENTPD7 OSBPL1A ANGPTL7 EME1 SIDT2 RBL1 PARM1 HMBOX1 PBK LAMA4 ADCK2 PEX13 LGI4 SLC25A34 NMUR1 XG SGCA ID1 MYOT SNCA SBF2 CDC73 NECTIN3 NFATC4 HBG1 ARRB1 ABHD6 DDX6 SNRNP200 ZNF296 LRRC42 PDGFD NDN RRAS PIGU C1QTNF9 PID1 RNPEP NR2C2AP ACO1 CCNB2 MMP1 TRIB3 AOX1 PIP4K2C SYN2 DST PMP2 FHDC1 CXCL12 KLF11 SUCLA2 ACADL SRPK1 LMOD3 PDGFRB MTHFR HMGB3 MRPS23 MYOM1 DGAT2 ARF4 ASF1B PROS1 CDCA4 ESPL1 VILL FEZ1 KRTAP21-2 FAM162B MYCBP CHURC1 MOB3B CLDN19 GIMAP8 PHLDB2 FAM124B KIZ LCN6 HSPA14 PCOLCE2 RAB3C ANKRD44 PLA2R1 DOCK1 CCDC85A CBX7 RHPN1 PLAUR ARID5B EFEMP1 SLC25A15 LGALS12 AFTPH SEPTIN4 MAP1LC3C NMT2 MGARP PHYHD1 UFSP1 CDKN1C KPNA2 DLG3 PSMA6 KANK1 PUS7L H2AC4 PER3 FGFBP2 CLEC14A SKAP2 PPIL1 COLEC12 ACBD3 MATN2 NUTF2 TNFRSF9 DOP1B MBOAT7 FOXM1 DNASE1L3 PSMB3 RNF212 KCNJ8 TMEM47 THSD1 ZNF662 PDK2 SAMD5 MATCAP2 MND1 RBP4 SLC25A40 PTH1R TBX18 CDC42BPA ABCA6 ELAC1 ISCU MTFP1 HOXA6 RAP1GDS1 FLYWCH1 TMT1A CHKB AVL9 SQLE DEFB132 NPTX2 REPS2 HSPA4 SACK1D CCNA2 MT1E KCNB1 ORC1 TDRD1 KIF3A PAN2 ADGRL3 EVPL COX7A1 MAN2A2 MEIS1 PDIA4 NKTR ANXA11 RNFT2 KHSRP PIGZ PODN TK1 HS3ST3A1 CEP68 EGR1 MYO6 AHCY NUBPL DIXDC1 CHST7 ARHGAP20 IGF2BP2 TIMELESS H2BC5 GORAB SAT2 MECOM MAP7D3 SPP1 SNX21 MRS2 H4C5 CXCL2 MT1M ALG1 FBXL20 SELENOI DNAJC18 PLPPR4 MME GJC2 CTSF TMEM18 ABCA9 SOX18 RPUSD1 PLEKHH2 KIF11 SCN11A SDF2L1 WDR12 IL17D RASL12 EHBP1 CCL2 COA4 DUSP19 ACAD11 PIMREG TMEM158 CLMP KIFC1 NFIB CTXN1 ANKRD33 KLHL13 SFRP1 TRAIP DIS3 EFNA4 DMGDH FEN1 YWHAZ SCRN2 LIFR ZNF233 CAMSAP3 RNF213 H3C4 AKT1S1 TUBG2 SPDL1 FXYD1 TMEFF2 MAOA RBM38 RNASE4 C1QTNF1 PI16 RACGAP1 BRCC3 NXNL1 ALDH1A2 MYL9 TCEAL7 FANCB C1QTNF7 FLNC SGCG VMA12 TMEM236 MYLK ADAMTS1 PAFAH1B3 MXD3 TSPAN2 ZNF124 BMP6 YIF1A BGN SPART NPY5R DHRS3 MPDZ CBX4 CDK5R1 MAMDC2 DDX24 PGM5 CCDC3 GRTP1 PECAM1 PITX1 RPP38 AVPI1 STON1 EZH2 CDCA2 SEMA3E TLCD1 BLM SHMT2 STRA6 SRPRB CYC1 RNF10 ZNF334 KCNIP1 CDCP1 TSHZ2 WDR82 FHL1 TPPP3 ARL4A SAA1 GPRIN1 CFI TMBIM1 DPAGT1 HBB OVOL2 STRBP KCNT2 CDCA8 NAB1 MEMO1 PDE2A SNAP47 NAPG NIT2 AIFM2 LRRC2 AGTRAP FASTKD4 UFSP2 KIF20B IPO7 ANKRD22 MAPKAP1 GEM SEMA3G FADD PTRH2 STAB2 EMX2 ACP5 TNN GRINA COL11A1 CPSF1 GEMIN6 TNS1 RBM6 RGS5 PANK1 TMEFF1 SORBS1 CLCA4 WASF3 SMG5 KCNIP2 CCDC107 ANGPT1 CENPE RRP15 LMO2 RNASE1 CFP PPM1F MAN1C1 TTK CTPS1 P2RY11 MGAT4A TGFBR2 SCHIP1 CYB5R3 MBTPS2 CMA1 IGFL2 ZC3H12B FBXO5 ROBO3 PTGS2 ABCA8 UBFD1 DHDDS H4C11 H3-3B ARHGAP5 SPC24 ZMPSTE24 HADH SRL TGFBR3 EFHB TBC1D2 ARK2C RSPO3 COL14A1 PSENEN FBLN2 EDNRB DOCK6 ANKMY2 HOXD3 TEF FGF7 APH1A COL3A1 GSTM3 MRPL13 MTARC2 HSPB7 NOL11 F3 LHFPL6 EGFLAM PAK3 NTRK3 CDC42EP2 F13A1 IL33 CPXM2 ARAP3 NECTIN2 EBP TMED9 PCDHB12 ORC6 SEC62 GGH EFCAB14 PDK4 COPE GNL3L NUP210 PAMR1 TPO UCK2 ACVR2A NNAT CEBPA ANKRD29 NAT10 MAFF NRN1 TCF15 BCAS4 HEG1 CRYAB COG2 CLEC10A CENPL FAAH2 MACO1 CADM2 RAI2 GNAI1 ACACB GRK5 ASB1 INCENP PLA2G5 SCARA5 MTHFD2 ADCY6 RNF186 HMMR TAC1 LEPR IGSF10 TDRD6 CORO2A AGMAT CDCA5 IFI6 ETS2 EPHB1 EFNB2 STIL RNF157 STAMBPL1 TADA1 EMCN DSP F10 NAALAD2 ZNF672 MRPS35 ZHX3 FUBP1 BCL9 ZBTB16 MMRN1 TMEM160 NUTM2A LYPD1 BOP1 CHAF1A SLC2A1 SLC19A1 SLC27A3 MRPL42 UBE2C MMP13 STX6 SELP PTPRM SLFN13 UBE2B FKBP4 HJURP CX3CR1 TXN KIF20A HOXA2 PRNP PAPLN RDH5 H3C10 REM1 H2AX PLEKHM1 CAMK1 MELK CYBRD1 MFAP2 FNDC4 TMEM100 SMARCA4 APOB SLC9A9 GMPPA GALNT16 CEP85 PANX1 NEK2 SPPL2A JAM3 AKAP13 PUF60 TMTC1 SPAG5 ORMDL2 CLEC3B HOXA9 CST1 NAV3 RUMY4 GFPT1 HSPB6 VEGFC SV2B LRRC34 SORBS2 VIT ADH1C RERE SMYD1 EPRS1 SQOR ADGRB3 EXD3 SAA4 NME1-NME2 EHD2 PSEN2 PCDH12 NIPSNAP3B EML3 GGPS1 MREG KIF5A BRMS1 STX11 PNCK RASSF6 TBC1D2B APOO ARHGEF15 PLXNC1 WSCD1 HELLS SEC61A2 DLGAP5 E2F3 CSGALNACT1 PTCD1 SHE STAT5B ITSN1 LRFN5 FERMT2 HOOK3 MYH11 COL12A1 GDPD5 NTRK1 CSMD2 CTHRC1 GLYCTK CIDEA CLN8 P4HA2 ASTN1 MMP14 MMP10 GCOM1 COL5A2 PLSCR4 EIF3L B3GALNT1 LRRFIP1 ST6GALNAC3 GOT2 ITGA7 WNT7B TXNDC17 ACBD6 RASGRP2 FAM149A LRRN4CL TMEM178A H2BC11 NCALD TLE4 ARGLU1 MFNG CRCP COL15A1 GPX3 ARHGAP19 P4HB DNAJC10 SLC25A42 NECAB1 STBD1 TAF6 ARPC1B NCAPG2 AMACR UHRF1 CDC14B CELF1 GPR146 MAF HBG2 MIF ZFP69B FTO SLX1A MPDU1 POSTN MT1X APOOL ZNF696 RPL39L IGSF9 RCAN2 PHAX IBSP SRSF5 TPX2 FN1 CEP112 PTGDS MEF2C CNOT9 AMY2B YPEL3 CDK5 PRIM2 PKMYT1 VAMP8 STRN LOXL4 CAVIN1 CYP46A1 CLEC1A RUNX1T1 PELI1 SLC35G2 SEC24D NTN5 EPB42 ACTL6A CD300LG CLCN6 ABHD12 GSN H2AC25 ZFP14 RPN2 MMP11 AK3 C1QTNF6 ARHGAP10 TEK NSMCE2 H2BC26 STT3B DNAJC5 SHROOM4 CD59 ECE2 IRS2 PJVK H4C8 TBC1D31 ZNF577 SLIT3 EBF3 RAMP2 YPEL4 DNAJC27 LIAS PFKFB4 MICAL2 UNC5B FNDC1 HSPB2 ADAMTSL3 ELL3 DDR2 CCR10 AP1M2 AFAP1L1 LSR APOD NEK6 PGM3 RIPK2 KIF7 IL11 REEP4 ADH1A ZNF687 VIRMA PCDHB4 HOXD9 SLC16A3 KLF15 TMEM87B EFNB1 GTSE1 BCL2L12 NT5E GPSM2 MTG1 CARMIL1 GLO1 HAGHL ELMOD3 COL21A1 CRY2 H2BC9 CETP ULBP1 COPA PLCXD3 KLF9 TBX2 CENPO PFKFB3 PAQR4 NR2F6 PRELID3A ASPA LSS TIMM17A ALDH18A1 SLC19A3 KMT2A NDC1 HEPACAM NR2C2 PLD5 NUF2 CLIC2 MB PRICKLE2 LYSMD1 CENATAC HERC1 RAB25 IGFBP6 YIF1B PLPP1 RBPMS AQP1 PRELP CCNF CNTFR RBM17 PSD4 RHBDL2 PCK1 CKAP2 RCBTB2 ATP1B2 GYPC PTTG1 CACHD1 PSRC1 SNCAIP CD36 RUVBL2 SAA2 CDK2AP2 P2RY12 RBMS3 PYCR3 CA4 RASIP1 TCF7L2 CLYBL GCH1 COLEC11 DCTPP1 GOLT1A FKBPL MPL SLC16A7 DENND2A APAF1 NGFR PRRT3 FAM91A1 FAM184A TIMCC CDH13 FGD5 MUSTN1 SCAMP3 KLF10 STARD8 ITM2A RCC1 RASA3 LAGE3 SH3D19 FANCI STAT6 TXNL4A RABIF ZNF395 ISM1 CYP4F12 ZDHHC5 THBS4 ZNF69 NME2 FAM171A1 CATSPER2 PLK1 ENPP2 ACTG2 LETMD1 PDE7B SERPING1 MYCT1 ZC3H3 HOOK2 HYAL3 OIP5 SHTN1 RFX2 GIMAP5 DTX2 SSPN TMCC3 SERINC1 MRPS34 DHCR7 DMRT3 THRSP XPNPEP2 SLC6A6 DEPDC1 ECT2 HRCT1 SHARPIN ITIH5 EDN1 SMAD3 RGL1 FBXO6 ZNF426 VENTX SMYD4 HSD17B11 PIK3R2 CDO1 GIPC2 PSPH DTX1 TM4SF1 ROPN1 CDH23 HYOU1 ACBD4 POLR3GL KANK3 PFKFB1 ADHFE1 YBX3 ALDH1A1 CAPRIN2 ZEB2 WNT2 PLAGL1 SLC25A39 NMB MATN3 COL1A1 RHOJ GAPDH AP1S1 ZNRD2 PEAR1 LRCH2 HSD17B7 PBX1 STIP1 ALDH2 PLIN5 GNG2 LCAT UBE2T KCNJ13 TTC9C MAB21L1 PTGES2 ANK2 NLGN1 B4GALT6 ESAM GDF10 PTGER2 GARRE1 PPWD1 SUN1 SLC30A6 INTU DLC1 DDX51 CFH CCDC134 GATC VWCE CIP2A ST6GALNAC6 TYW2 TMEM91 ARFGEF1 RAB7B FBXO28 ADORA3 CENPA CCL28 MRPL12 RFC2 CNNM4 ADM2 ANO3 ORC5 B3GALNT2 CHEK1 CPA1 NLRP8 PCLAF EGR3 KIF4A NCBP1 SLC39A1 TIMP4 ACVR1C ARFGEF2 TACO1 TEKT3 BIRC5 WDR19 SLC6A12 CEP72 IGF2 GPHRA MPV17L2 LAMB2 MOGAT1 MICU3 TRARG1 INMT HASPIN EHHADH NUDT5 SIX4 RNF150 MRPS12 ZBTB41 MPHOSPH9 PGAM5 PPP1R1A TIPARP GRM4 PDGFRA SYNM FAM3D PNPLA7 TAF8 RUSC1 DLL1 FZD5 SLC25A20 ESM1 PHLDB1 RPL29 ROBO4 ADAMTS18 FXYD6 SLC35B4 SNX1 EPDR1 RTN4 ZNF771 DCLK1 OSR1 EIF1 ADH4 PUS7 ABTB1 TLN2 PANK3 TIE1 TAGLN2 TMEM37 BAX ZNF219 FIBP MRPL17 COX4I2 MAP1A DMRT2 LRWD1 RBM5 CES2 RPS6KB2 KCNA5 IDH2 LEO1 PKN3 TNS2 ATP2B4 MIIP CEMIP PCDH18 ASPHD2 KCNK1 ZDHHC17 TMEM17 LDB2 SPINT1 NSG1 E2F2 CDKN3 EPAS1 SEC23IP FAM168B GSTM5 TOX3 ADSS2 RNASEH2A HAS1 DARS2 OPRPN EIF4E3 HNRNPL KCTD5 EPS15 STX3 PLN F11R GPR137B TDO2 NR3C2 STAM OPN3 AVP KLRF1 BUB1 C7 MCM4 H4C12 POLA2 STXBP2 SALL4 SOCS2 ELANE ACCS GSPT1 NTAQ1 SMYD3 PRMT3 PHKA1 BUB1B ITPA LPL LILRB5 CAVIN2 DPY19L4 ADCK5 TMEM138 TBX15 CLXN NR4A1 ZFP36 PPP1CA PLVAP CCT6A BOLA2 S100A7 LONRF1 FILIP1L MYOM2 SLC35F2 ZNF250 ECHDC3 APOBEC3B FMO2 LRRC8E GIMAP7 TMEM97 H2AC18 B4GALNT4 BCL2L2 CIDEC ADAMTSL4 RBM12B ANKRD35 ALKBH4 SPATA18 CA3 PHEX OLFML1 MTPAP PRR11 FMC1 EPB41L5 SLC52A2 CRYZL1 BTNL9 VOPP1 POC1A TRPM6 PRDM8 SNCG NEUROG2 PCCA IL4I1 TGS1 NHLRC2 CRLF3 OLR1 POLB JPT1 IL1RAPL1 RFXANK KCNMB1 KCTD14 TNNT3 NOMO1 MEOX2 PPT1 CCL16 TLL1 ATP6V1C1 FBXO31 PRC1 AASS AADAC SLC16A6 ZBTB10 FOS LMO3 TDRD10 CKS2 CLDN15 ANGPTL4 CFD TUBB3 DCLRE1A KISS1R CALCOCO1 CCNE2 YME1L1 HOXD8 ARID4B H2AC17 MTFR1 CPS1 SLC9A3 HSD17B6 PFDN6 STOX2 KBTBD11 FAM13A ID3 KIF15 CCDC80 RNF125 ACKR1 DTWD1 RSPRY1 NRROS POMC RAMP3 UBQLN4 P3H2 CEBPD KCNJ16 GPT CORIN CHTF18 H1-2 CD99L2 DESI1 CNIH4 DKC1 SCN2B B3GAT3 NTRK2 SPOCD1 EGR2 CDH5 GTF2IRD1 INPP1 SHROOM2 ATF5 MYL7 PRR19 PRCC ALAS2 SRP9 ASPSCR1 LYVE1 CALU ZCCHC24 HNRNPA3 MPRIP ECH1 WDR27 MRAP UACA CHL1 SLC35F1 UBE2H KNTC1 RARRES2 MSRA FOXO1 CDT1 SNRPB CADM3 CYCS NMRAL1 CYGB CCNQ PDE1A CD34 PGK1 RALGAPB EGFL7 NFKBIZ TMED3 CMPK2 GADD45G ADRA2A TP53AIP1 HDGF ACVRL1 CKAP5 SNTB2 N4BP2L1 BIN1 ABLIM2 OSBP2 OGN KANK2 PCSK5 ZNF541 DEPDC1B SHB PTGIS KAZALD1 TMEM165 ZNF217 TRPS1 PGA5 TSPAN17 GPR84 FOLR2 EIF2AK1 HES6 IFT57 TMEM88 TNFSF14 NRXN2 SLC33A2 PRDX1 GFRA2 NME1 CHST3 UST PRDX4 CSN1S1 CD248 PDE3B ANTXR2 GPIHBP1 PDRG1 HIGD1B MRAS DOCK11 TRIM11 CSTF2 ACADS IL34 CD2AP MPPED2 CLIP4 ARHGAP24 KLRG2 PGGT1B METTL13 XPOT FGL2 TFB2M RYR3 MMP23B BMX FLVCR1 DPP3 PLA2G2A SACK1H CCN1 SHMT1 MGLL MEOX1 KIF14 NEURL2 ADRB2 PARS2 GSK3B SRPX MAD2L1 GYG2 CSE1L EDN2 ATP6AP1 FARSA ABLIM3 CYTL1 PTGDR2 CFAP70 LHCGR TIPRL LAMA3 BLZF1 CLGN TMEM79 CKMT2 ALPP KCNAB1 CBS SLC12A8 ERMP1 METTL6 LIMA1 H3C7 CDKN2C ABCA10 CUBN MSR1 ZDHHC20 PTN SDSL LAMA2 AOC3 COL5A1 GINS4 EXO1 SYT15 FBXO17 SLC20A2 PIP4K2B SAMD1 OXTR NUDT16L1 ABCG2 CCL15 GALNT15 TF BHMT2 PKD1L2 SOX7 AKAP12 ZNF106 LEP PELI2 LRRN3 POLR3K EFR3B CCND2 POLR1G FGF2 ALDH1L1 SYNJ2BP NPR2 CLDND2 APEX2 NGF CCBE1 TRIP10 SNRK HSD17B13 PPP3CB VGLL3 DACT2 ADGRF5 PXN CENPP ACAA2 AURKA SLCO2A1 ZMYND8 RUSC2 TNMD CD80 RPL8 SIRT7 TWIST2 CILP2 SBNO1 CYP11A1 ARHGEF10 ANG VAMP3 ZNF423 TFPI ACOT8 AFMID HOXA4 SULF1 FAM111B ATAD2 CLEC5A CACNG1 PDE1B VIM ZWINT NVL RPP40 STK26 SIK2 LRP1 HAUS8 C1RL WBP4 RAB3D RBM33 SOX15 ZNF366 KIF18A HIC1 ACSL1 P2RX4 KRT222 NAXE ASPM TMPO LMBRD2 BPNT2 NOTCH4 MSI2 ANO6 PI15 RSU1
Column: 41598_2019_46261_MOESM2_ESM.xlsx-Supplementary_Table_S13-GENE
Caption: gene expression profiling and for validation by quantitative reverse transcription PCR (qPCR) (Supplementary Tables **S1**)  Final revised supplementary tables sheet

Paper: PMC6620270 (part 2 of 5)
